Paper: PMC12219082
Source: Rummagene, which extracts columns of genes from supplementary tables. Genes are given as human symbols even where the study used another organism, and not in the table's order.

Column: 41598_2025_Article_7829.nxml-Table_1-Gene
Genes (8): CD53 IFI35 KLRC1 SOD2 STAT4 TAPBP TUFM XCL1

Column: 41598_2025_7829_MOESM1_ESM.csv--Gene_Symbol
Genes (218): ACVR1B ADAM17 ADAR AIFM1 AIFM2 AIM2 ANGPT2 ANXA1 ARC AREL1 ATG5 AURKA AURKC AVEN AXL BBC3 BCL2 BCL2L1 BECN1 BID BIRC2 BIRC3 BMI1 BNIP3 BNIP3L BRD4 C5 C6 C7 C9 CASP10 CASP2 CASP6 CASP8 CD274 CD40LG CD74 CDC37 CDC7 CDK1 CDK9 CDKN2A CERK CFLAR CGAS CHL1 CHMP4B CLEC7A CREB1 CTSB CTSD CXCL5 CYLD DAPK1 DDIT3 DIABLO DNM1L EGR1 ESR2 EZH2 FADD FAP FAS FASLG FASN FERMT1 FKBP1A FLOT1 FLOT2 FMR1 FNDC4 FNDC5 FPR1 FUNDC1 GJA1 GJB1 GNLY GSDMD GSK3A GSK3B HGF HMGB1 HNRNPA1 HPRT1 HSP90AA1 HSPA4 HSPA5 HTRA2 IAH1 ID1 IDO1 IFNB1 IFNG IKBKB IL18BP IL1A IL32 IL37 IPMK ITPK1 JUN KIAA1191 KL KLHDC10 LGALS3 MAP3K7 MAPK14 MEFV MERTK METTL3 MIF MKRN1 MLKL MRE11 MTX1 MTX2 MYC MYD88 MYH9 NAT1 NAT2 NFE2L2 NFKB1 NFKBIA NGFR NINJ1 NINJ2 NLRP3 NOX4 OGT OPA1 OTULIN PADI4 PAK1 PANX1 PARP1 PDCD6IP PELI1 PGAM5 PGLYRP1 PIK3R3 PITPNA PLK1 PPP1R3G PPP6C PRKAA1 PRKAA2 PRKN PTEN PTGES3 PYGM RALBP1 RB1 RCN1 RELA RIGI RIPK1 RIPK3 RNF31 SERTAD1 SFTPA1 SGK1 SIRPA SIRT2 SIRT3 SIRT5 SIRT6 SLC25A37 SLC39A7 SMN1 SMN2 SNCA SOAT1 SP1 SPATA2 SQSTM1 SRC STAT3 STING1 STUB1 TARDBP TGFBR1 TIMM50 TLR3 TLR4 TNF TNFAIP3 TNFRSF10A TNFRSF10B TNFRSF1A TNFRSF21 TNFSF10 TNFSF12 TNIP1 TNIP3 TP53 TP53I3 TP63 TRADD TRAF2 TRAF5 TRAF6 TRIM24 TRIM28 TRIM72 TRPC6 TRPM7 TXN TYRO3 UBE2H UCHL1 UHRF1 USP22 UVRAG XIAP ZBP1 ZFP91 ZNF7

Column: 41598_2025_7829_MOESM2_ESM.xls-Supplementary_Table1-gene
Genes (19): CD14 CD19 CD1C CD3E CD4 CD68 CD79A CD8A COL1A2 GNLY ITGAX MLANA MS4A1 NKG7 PECAM1 PMEL PTPRC S100A9 VWF

Column: 41598_2025_7829_MOESM3_ESM.xls-module_data_GGSB-ID
Genes (1953): A4GALT ABCB1 ABCC3 ABCC9 ABCD2 ABCG1 ABHD17B ABI3 ABI3BP ABITRAM ABL1 ABO ACAP1 ACE ACKR1 ACKR3 ACOD1 ACP2 ACRBP ACSL5 ACSL6 ACSM5 ACTA2 ACVRL1 ACY3 ADA2 ADAM12 ADAM19 ADAM28 ADAM8 ADAMDEC1 ADAMTS10 ADAMTS12 ADAMTS15 ADAMTS2 ADAMTS5 ADAMTS7 ADAMTS9 ADAMTSL1 ADAMTSL2 ADAMTSL3 ADAP2 ADCY4 ADCY7 ADCYAP1R1 ADGRE1 ADGRE3 ADGRF3 ADGRF5 ADGRG5 ADGRL4 ADH1A ADH4 ADH6 ADORA2A ADORA3 ADRA2A AFM AFP AGAP2 AHCY AHSG AIF1 AIM2 AKAP5 AKNA AKR1C4 AKR1D1 ALAD ALB ALDH2 ALDOB ALG2 ALOX15B ALOX5 ALOX5AP ALPK3 ALPL AMBP AMIGO2 AMPD1 AMPD3 ANGPTL2 ANGPTL3 ANGPTL8 ANK1 ANKRD22 ANKRD29 ANKRD33B ANKS6 ANO1 ANO9 ANOS1 ANP32B ANPEP ANTXR2 ANXA2R AOAH AOC3 AOX1 APBB1IP APCS APLNR APOA1 APOA2 APOA5 APOB APOBEC3A APOBEC3D APOBEC3F APOBEC3G APOBEC3H APOBR APOC3 APOF APOH APOL1 APOL2 APOL3 APOL4 APOL6 AQP1 AQP9 ARHGAP15 ARHGAP22 ARHGAP25 ARHGAP27 ARHGAP30 ARHGAP4 ARHGAP44 ARHGAP45 ARHGAP9 ARHGDIB ARHGEF1 ARHGEF15 ARHGEF3 ARHGEF6 ARID5A ARL11 ARL4C ARMH1 ARPC5L ARRB2 ARRDC2 ARRDC5 ASB6 ASCL2 ASGR1 ASGR2 ASMT ASPHD2 ASPN ATG16L2 ATG9A ATP2A3 ATP5MC2 ATP6V1G1 ATP8B1 ATP8B4 AVPR1A AXL B2M B3GALT9 B4GALT2 BASP1 BATF BATF2 BATF3 BCAS4 BCAT1 BCL11B BCL2L14 BCL3 BCL6B BDKRB2 BGN BHLHA15 BICC1 BICD2 BICDL1 BIN1 BIN2 BIRC3 BLNK BMAL2 BMP8A BRD3 BRD3OS BSG BST2 BTG2 BTK BTLA BTN1A1 BTN3A1 BTN3A2 BTN3A3 C10orf143 C11orf21 C16orf54 C19orf38 C1QA C1QB C1QC C1QTNF7 C1R C1RL C1S C1orf162 C1orf54 C2 C2CD4B C3 C3AR1 C3orf80 C4A C4B C4BPA C4BPB C5AR1 C5AR2 C8A C8B C9 C9orf40 C9orf78 C9orf85 CACNA1C CALCRL CALHM5 CALHM6 CAMK1D CAMSAP1 CARD11 CARD9 CARMIL2 CARNS1 CASP1 CASP10 CASP4 CASP5 CASS4 CAVIN2 CBLN3 CCDC141 CCDC170 CCDC200 CCDC3 CCDC51 CCDC69 CCDC80 CCDC88B CCDC88C CCIN CCL1 CCL11 CCL13 CCL14 CCL16 CCL19 CCL2 CCL22 CCL23 CCL24 CCL25 CCL3 CCL3L3 CCL4 CCL4L2 CCL5 CCL7 CCL8 CCM2L CCN1 CCN2 CCN4 CCND2 CCNI2 CCR1 CCR2 CCR3 CCR4 CCR5 CCR7 CCR8 CCR9 CCRL2 CCT7 CD101 CD14 CD160 CD163 CD163L1 CD180 CD1B CD1C CD1D CD1E CD2 CD200R1 CD209 CD226 CD244 CD247 CD248 CD27 CD274 CD28 CD300A CD300C CD300E CD300LB CD300LF CD300LG CD33 CD34 CD36 CD37 CD38 CD3D CD3E CD3G CD4 CD40 CD48 CD5 CD52 CD53 CD5L CD6 CD69 CD7 CD70 CD72 CD74 CD79A CD80 CD82 CD84 CD86 CD8A CD8B CD8B2 CD93 CD96 CDC26 CDC42SE2 CDH11 CDH13 CDH23 CDH5 CDH6 CDHR5 CDK20 CDK5RAP2 CDYL2 CEACAM21 CEACAM3 CEACAM4 CEBPA CEBPE CELA1 CEMIP2 CENPP CEP78 CES4A CETP CFAP157 CFB CFD CFH CFHR2 CGAS CH25H CHI3L1 CHI3L2 CHIT1 CHRD CHST1 CHST10 CHST15 CHST7 CIBAR2 CIITA CILP CIMAP1B CISH CIZ1 CLBA1 CLDN5 CLEC10A CLEC12A CLEC14A CLEC2D CLEC3B CLEC4A CLEC4D CLEC4E CLEC4F CLEC5A CLEC6A CLEC7A CLEC9A CLIC2 CLIC5 CLIC6 CLN3 CLN6 CLNK CLSTN3 CLU CMIP CMKLR1 CMPK2 CNN1 CNN2 COL10A1 COL12A1 COL13A1 COL14A1 COL15A1 COL18A1 COL1A1 COL1A2 COL21A1 COL3A1 COL4A1 COL4A2 COL5A1 COL5A2 COL5A3 COL6A1 COL6A2 COL6A3 COL8A1 COLEC12 COMP CORO1A CORO7 COTL1 COX4I2 COXFA4L3 CP CPA3 CPA5 CPE CPXM1 CPXM2 CR1 CR1L CRB2 CREB3L1 CREB3L3 CRIP1 CRISPLD2 CROCC2 CRP CRTAM CRYBB1 CRYBG1 CSF1 CSF1R CSF2RA CSF2RB CSF3R CST7 CTLA4 CTSC CTSS CTSW CUX2 CX3CR1 CXCL10 CXCL11 CXCL12 CXCL13 CXCL14 CXCL16 CXCL9 CXCR3 CXCR4 CXCR6 CYBA CYBB CYBC1 CYFIP2 CYP1A2 CYP1B1 CYP2A6 CYP2C8 CYP2C9 CYP2E1 CYP2S1 CYP3A4 CYP4A11 CYP8B1 CYRIA CYS1 CYSLTR1 CYTH1 CYTH4 CYTIP CYYR1 DAPK2 DAPP1 DBH DCLK3 DCN DCTN1 DDO DDX31 DDX56 DEF6 DENND1C DENND2D DENND3 DEPP1 DERL3 DGKA DGKE DGLUCY DHRS3 DHRS9 DHX58 DIPK1B DIPK1C DIPK2B DKK2 DLEU7 DLL4 DMRT3 DNAJC11 DNAJC5B DOC2B DOCK2 DOCK8 DOK1 DOK2 DOK3 DOLK DOLPP1 DPEP1 DPEP2 DPH7 DPT DPYD DPYSL3 DRAM1 DRC11 DSE DTHD1 DTX3L DUSP1 DUSP2 DUSP26 DUSP29 DYSF EAF2 EBF1 EBF2 EBI3 ECEL1 ECM2 ECPAS ECSCR EDC3 EDN1 EDNRA EFEMP1 EFHD2 EFNB1 EFNB2 EGFLAM EGR2 EHBP1L1 EHD2 EHMT1 EID3 EIF4E3 ELAPOR1 ELF4 ELMO1 ELN ELP1 EMB EML1 EMX2 ENG ENPEP ENTPD1 ENTR1 EOMES EPAS1 EPHB2 EPSTI1 ERAP2 ERFL ERG ERLN ERMN ERP44 ESAM ESR1 ESRP1 ETV7 EVI2A EVI2B EVL EXOC3L1 EXOC3L2 EXOC3L4 EXOSC2 F13A1 F2 F2RL3 F9 FABP1 FABP4 FAM107A FAM107B FAM110A FAM110D FAM117A FAM120A FAM120AOS FAM124B FAM13C FAM162B FAM163B FAM171A1 FAM20A FAM43B FAM78A FANCC FAP FAS FASLG FASTKD4 FAT4 FBLN1 FBLN2 FBN1 FBP1 FBXO6 FBXW2 FCAR FCER1G FCGR1A FCGR2A FCGR2B FCGR3A FCHO1 FCMR FCN1 FCRL3 FCRL5 FCRL6 FDCSP FERMT3 FFAR4 FGA FGB FGD2 FGD3 FGD5 FGD6 FGF21 FGF7 FGG FGL1 FGL2 FGR FHL1 FHL5 FIBIN FILIP1 FILIP1L FKBP15 FKBP5 FKTN FLI1 FLNC FLRT2 FLT4 FLVCR2 FMNL1 FMO1 FMO2 FMO3 FMOD FNBP1 FNDC1 FOLR2 FOXP1 FOXP3 FOXS1 FPR1 FPR2 FPR3 FRAT1 FRMPD3 FTL FUBP3 FUCA1 FUT7 FXN FXYD2 FYB1 FZD4 G0S2 G6PC1 G6PC3 GAB3 GABRD GADD45B GADD45G GALM GALNT15 GALNT16 GALNT6 GAPT GAPVD1 GATA3 GBGT1 GBP1 GBP2 GBP3 GBP4 GBP5 GC GCH1 GCNT1 GDF10 GFI1 GGT5 GGTA1 GIMAP1 GIMAP2 GIMAP4 GIMAP5 GIMAP6 GIMAP7 GIMAP8 GIPC2 GIPR GJA4 GJA5 GJD3 GLE1 GLI2 GLIPR1 GLIPR2 GLIS2 GLIS3 GLRX GLT8D2 GLUL GMFG GMIP GNAI2 GNG8 GNGT2 GNLY GOLGA1 GOLGA2 GPBAR1 GPIHBP1 GPR107 GPR132 GPR141 GPR160 GPR171 GPR174 GPR18 GPR183 GPR25 GPR31 GPR33 GPR34 GPR35 GPR4 GPR55 GPR65 GPR68 GPR82 GPR84 GPR88 GPSM3 GRAP2 GRIN3A GRK2 GSDMB GSTM5 GTF2IRD1 GTF3C4 GTF3C5 GTSF1L GUCY1A1 GUCY1B1 GZMA GZMB GZMH GZMK GZMM H2AC25 HAAO HACD4 HAGHL HAMP HAPLN3 HAVCR1 HAVCR2 HCFC1 HCK HCLS1 HCST HDAC7 HEATR9 HECW2 HEG1 HEPH HERC6 HEYL HGF HHEX HIC1 HID1 HIGD1B HIVEP3 HJV HK3 HLA-A HLA-B HLA-C HLA-DMA HLA-DMB HLA-DOA HLA-DOB HLA-DPA1 HLA-DPB1 HLA-DQA1 HLA-DQA2 HLA-DQB1 HLA-DQB2 HLA-DRA HLA-DRB1 HLA-DRB5 HLA-E HLA-F HMHB1 HMOX1 HMSD HNF4A HNRNPK HP HPD HPR HPSE HPX HRG HRH1 HS3ST3B1 HSD11B1 HSDL2 HSH2D HSPA12B HTRA3 HTRA4 HVCN1 IARS1 ICAM1 ICAM2 ICAM3 ICOS ID2 ID3 IDO1 IDO2 IFI27 IFI30 IFI35 IFI44L IFI6 IFIH1 IFIT2 IFIT3 IFITM1 IFNAR2 IFNG IFNL1 IGF2 IGFBP1 IGFBP4 IGFBP5 IGFBP6 IGFLR1 IGLL1 IGLL5 IGSF6 IKBKE IKZF1 IKZF2 IKZF3 IL10 IL10RA IL12B IL12RB1 IL15 IL15RA IL16 IL18 IL18BP IL18R1 IL18RAP IL1B IL1R1 IL1R2 IL21 IL21R IL23A IL26 IL27 IL2RA IL2RB IL2RG IL32 IL33 IL34 IL3RA IL4I1 IL4R IL7 IL7R IL9R ILDR1 INHBA INHBB INIP INMT INPP5D INPP5E INSL3 INSRR INVS IPCEF1 IPPK IQGAP2 IRAG1 IRAK2 IRAK3 IRF1 IRF2 IRF5 IRF7 IRF8 IRF9 IRX3 IRX5 ISCA1 ISG15 ISG20 ISLR ITGA11 ITGA4 ITGA5 ITGA8 ITGAD ITGAE ITGAL ITGAM ITGAX ITGB2 ITGB7 ITGBL1 ITIH1 ITIH2 ITK ITM2A JAK3 JAKMIP1 JAM2 JAML JCAD JCHAIN JDP2 JSRP1 KANK3 KBTBD8 KCNA3 KCNC3 KCNE3 KCNJ2 KCNJ5 KCNJ8 KCNK13 KCNK6 KCNMA1 KCNMB1 KCNN3 KCNQ1 KCNT2 KDR KEL KIAA0040 KIAA1217 KIF19 KIF21B KIR2DL1 KIR2DL3 KIR2DL4 KIR3DL1 KIR3DL2 KL KLF2 KLHDC7B KLHL6 KLRB1 KLRC1 KLRC4 KLRC4-KLRK1 KLRD1 KLRF1 KLRG1 KLRK1 KMO KNG1 KYNU LAG3 LAIR1 LAIR2 LAMA2 LAMP3 LAMP5 LAPTM5 LASP1NB LAT LAT2 LAX1 LAYN LBH LCK LCP1 LCP2 LDB2 LFNG LGALS2 LGALS9 LGI2 LGMN LILRA1 LILRA2 LILRA5 LILRA6 LILRB1 LILRB2 LILRB3 LILRB4 LILRB5 LIMD2 LIPA LIPC LMO2 LMOD1 LOX LOXHD1 LOXL1 LOXL2 LPAR1 LPAR5 LPXN LRIG1 LRRC15 LRRC17 LRRC25 LRRC32 LRRC70 LRRC8A LRRK1 LSP1 LST1 LTA LTB LTBP1 LTBP2 LTC4S LUM LY75 LY86 LY9 LYL1 LYN LYVE1 LYZ MACC1 MAFB MAGI1 MAN1A1 MAN1C1 MAP1A MAP3K14 MAP3K5 MAP3K8 MAP4K1 MAPKAP1 MARCHF1 MARCO MATK MCAT MCUB MDH2 ME1 MECOM MECR MED22 MED27 MEDAG MEFV MEI1 MEOX1 MEOX2 MFAP4 MFAP5 MFNG MGAT3 MGAT4A MICB MIGA2 MILR1 MIXL1 MLKL MMP11 MMP12 MMP19 MMP25 MMP9 MMRN1 MMRN2 MN1 MNDA MOB3A MOB3C MORN3 MPEG1 MPP1 MRC1 MRC2 MRGPRF MRPL24 MRPL50 MRRF MS4A14 MS4A4A MS4A6A MS4A7 MSANTD3 MSR1 MTCL2 MX1 MXRA5 MXRA8 MYB MYBPC3 MYCL MYCT1 MYD88 MYH11 MYL4 MYMX MYO1A MYO1F MYO1G MYO7A MYOCD MYOF MZB1 NAA35 NAAA NACC2 NAGK NAIF1 NAIP NAP1L2 NAXE NBEAL2 NCBP1 NCEH1 NCF1 NCF2 NCF4 NCKAP1L NCR1 NCR3 NECAP2 NEK6 NELFB NELL2 NEURL1B NEURL3 NEUROG3 NEXN NFAM1 NFKB2 NFKBIA NFKBID NGF NHERF2 NHSL2 NID2 NINJ2 NKG7 NLRC3 NLRC4 NLRC5 NLRP1 NLRP3 NLRP6 NLRP7 NME1 NME4 NME8 NMI NOD2 NOS3 NOTCH1 NOTCH3 NOTCH4 NOVA2 NPL NPNT NR0B2 NR1H3 NR2F6 NRARP NRP1 NT5M NTM NTMT1 NTNG2 NUAK1 NUAK2 NUGGC NUP188 NUP214 OAS1 OAS2 OAS3 OASL ODF2 OGN OIT3 OLFML1 OLFML2B OLFML3 OLR1 OMD OR10G2 OR2I1 OR51E1 ORM1 ORM2 OSCAR OSM OSR2 OTOF OTULINL OXER1 P2RX1 P2RY10 P2RY12 P2RY13 P2RY14 P2RY6 P2RY8 P4HA3 PABIR1 PAH PALD1 PALMD PAMR1 PAOX PAPLN PARM1 PARP12 PARP14 PARP15 PARP8 PARP9 PARVG PATL2 PBX4 PCDH12 PCDH17 PCDH18 PCDH19 PCED1B PCOLCE PCSK5 PDCD1 PDCD1LG2 PDCL PDE1B PDE2A PDE6B PDE7A PDGFB PDGFRA PDGFRB PDGFRL PDLIM1 PDPN PEAK3 PEAR1 PECAM1 PGGHG PHF11 PHF19 PHF2 PHOSPHO1 PI16 PID1 PIK3AP1 PIK3CG PIK3IP1 PIK3R5 PIK3R6 PILRA PIM1 PIM2 PIPOX PKD2L1 PKHD1L1 PLA2G12B PLA2G2D PLA2G7 PLAAT2 PLAAT4 PLAC9 PLAGL1 PLAU PLAUR PLBD1 PLCB2 PLCG2 PLCL2 PLCXD2 PLD4 PLEK PLEKHF1 PLEKHO1 PLG PLPP3 PLVAP PLXDC1 PLXDC2 PMEPA1 PMPCA PNOC PODN PODXL POLD2 POLE3 POMT1 PON1 POPDC2 POSTN POU2AF1 POU2F2 PPM1M PPP1R16B PPP1R18 PPP1R26 PPP6C PRAM1 PRDM1 PRDM6 PRDM8 PREX1 PREX2 PRF1 PRKCB PRKCH PRKCQ PRKD2 PRND PROC PRODH2 PRPF4 PRR29 PRR33 PRR5L PRRC2B PRRX2 PSD4 PSMB10 PSMB7 PSMB8 PSMB9 PSMD5 PSME1 PSME2 PSTPIP1 PSTPIP2 PTAFR PTCH1 PTCRA PTGDR PTGER2 PTGER4 PTGFR PTGIR PTGR1 PTGS1 PTK2B PTPDC1 PTPN22 PTPN6 PTPN7 PTPRB PTPRC PTPRD PTPRE PTPRN2 PTPRO PTTG2 PXDN PYGM PYHIN1 QSOX2 RAB14 RAB19 RAB20 RAB31 RAB37 RAB39B RAB3A RAB42 RABEPK RABGAP1 RAC2 RAD23B RAI2 RAMP3 RARRES1 RARRES2 RASA4 RASA4B RASAL3 RASGEF1A RASGEF1B RASGRF2 RASGRP1 RASGRP3 RASGRP4 RASL11A RASL12 RASSF2 RASSF4 RASSF5 RASSF6 RASSF9 RBM12 RBM18 RBM47 RBP4 RBP5 RC3H2 RCSD1 RDH10 REC8 RELB REXO4 RFTN1 RGCC RGL4 RGS16 RGS18 RGS19 RGS4 RGS7BP RGS9 RHEX RHOF RHOG RHOH RHOU RILPL2 RIPK3 RIPOR2 RIPOR3 RNASE2 RNASE6 RNASET2 RND1 RNF152 RNF166 RNF20 RNF213 ROBO4 ROR2 RPH3AL RPS6KA1 RRAS RRP1 RS1 RSAD2 RSPO3 RTKN RTN1 RTP5 RUFY4 RUNX1 RUNX1T1 S100Z S1PR1 S1PR3 S1PR4 SAMD14 SAMD3 SAMD9L SAMHD1 SAMSN1 SASH3 SCARA3 SCARA5 SCARF1 SCG5 SCIMP SCPEP1 SDS SEC16A SECISBP2 SECTM1 SEL1L3 SELE SELENOP SELL SELP SELPLG SEMA3F SEMA3G SEMA4A SEMA4D SEMA5B SEPTIN1 SEPTIN6 SERPINA1 SERPINA10 SERPINA4 SERPINA6 SERPINA7 SERPINB9 SERPINC1 SERPINF2 SERPING1 SET SETX SF1 SFMBT2 SFRP2 SFRP4 SH2D1A SH2D1B SH2D2A SH2D3C SHD SIDT1 SIGLEC1 SIGLEC10 SIGLEC11 SIGLEC12 SIGLEC14 SIGLEC5 SIGLEC7 SIGLEC8 SIGLEC9 SIPA1 SIRPB1 SIRPB2 SIRPD SIRPG SIT1 SKAP1 SLA SLA2 SLAMF1 SLAMF6 SLAMF7 SLAMF8 SLC10A1 SLC11A1 SLC15A3 SLC16A14 SLC1A3 SLC1A7 SLC22A7 SLC23A1 SLC25A25 SLC25A28 SLC25A47 SLC27A2 SLC29A3 SLC2A2 SLC2A5 SLC2A6 SLC31A1 SLC31A2 SLC35D2 SLC37A2 SLC38A1 SLC38A5 SLC39A5 SLC40A1 SLC43A2 SLC46A3 SLC49A3 SLC51B SLC6A8 SLC71A2 SLC7A7 SLC8A1 SLC8B1 SLC9A7 SLC9A9 SLCO1B3 SLCO2A1 SLCO2B1 SLFN11 SLFN12L SLFN13 SLIT2 SLIT3 SMAP2 SMCO4 SMIM35 SMIM43 SMLR1 SMOC2 SMTNL1 SNAI1 SNAI3 SNAPC4 SNCAIP SNCG SNX20 SOCS1 SOCS3 SOD2 SOWAHD SOX17 SOX18 SP140 SP140L SP2 SPAAR SPARCL1 SPATA32 SPATC1 SPI1 SPIN1 SPN SPNS2 SPNS3 SPOCK2 SPON1 SPP2 SPTLC1 SQOR SRCAP SRGN SRL SRPX2 SSC5D SSTR2 ST6GALNAC4 ST6GALNAC6 ST8SIA4 STAB1 STAC3 STAT1 STAT4 STEAP4 STK17B STK26 STX11 STX17 STXBP2 STYK1 SUCNR1 SULF1 SULF2 SULT2A1 SUPT4H1 SURF4 SURF6 SUSD3 SUSD6 SVEP1 SYK SYNDIG1 SYNGR2 SYNGR3 SYNPO SYNPO2 SYTL3 TACR1 TAGAP TAGLN TAL1 TAP1 TAP2 TAPBP TAPBPL TAS1R3 TASL TAT TBC1D10C TBC1D13 TBC1D16 TBX15 TBX21 TBXAS1 TC2N TCAF2 TCEAL7 TCF4 TCF7 TCIM TCIRG1 TDRD6 TDRD7 TEK TENM4 TENT5C TESPA1 TEX10 TFEB TFEC TFPI TGFB1 TGFB3 TGM2 THBS1 THBS2 THBS4 THEMIS THEMIS2 THSD7A THY1 TIE1 TIFAB TIGIT TIMD4 TIMM50 TINAGL1 TIPE1 TIPE2 TLDC2 TLL1 TLR1 TLR2 TLR3 TLR4 TLR5 TLR6 TLR7 TLR8 TM4SF4 TM4SF5 TM6SF1 TMC8 TMCC3 TMEM106A TMEM119 TMEM130 TMEM150B TMEM156 TMEM176A TMEM176B TMEM200A TMEM203 TMEM245 TMEM250 TMEM273 TMEM37 TMEM52B TMEM97 TMIGD3 TMPRSS3 TMPRSS6 TMSB10 TMSB4X TMT1A TNF TNFAIP2 TNFAIP3 TNFAIP6 TNFAIP8 TNFRSF10A TNFRSF11B TNFRSF17 TNFRSF18 TNFRSF1B TNFRSF25 TNFRSF4 TNFRSF8 TNFRSF9 TNFSF10 TNFSF13B TNFSF14 TNFSF15 TNFSF18 TNFSF4 TNFSF8 TNIP1 TNIP3 TNNI2 TNXB TOGARAM2 TOR1A TOR1B TOR4A TOX TOX2 TP53I11 TPK1 TPRN TRAF1 TRAF3IP3 TRAFD1 TRANK1 TRAPPC3L TRAT1 TREM2 TREML1 TRERF1 TRIM14 TRIM21 TRIM22 TRIM32 TRIM69 TRMO TRPC4AP TRPC6 TRPM2 TRUB2 TSC1 TSC22D3 TSHR TSHZ2 TSHZ3 TSPAN11 TSPAN18 TSPAN2 TSPAN32 TSPAN33 TSTD1 TSTD2 TTBK1 TTC16 TTC24 TTC39B TTC7A TTF1 TTLL11 TUFM TVP23A TXK TXLNB TXNDC2 TXNIP TXNL4A TYMP TYROBP UBA7 UBAC1 UBASH3A UBD UBE2L6 UBE2R2 UBQLN1 UCP2 UGT2B10 UGT2B15 UGT2B4 UNC13D UNC5A UNC5B UNC93B1 UPK3A USHBP1 USP20 UTS2R VAMP5 VAMP8 VAT1 VAV1 VCAM1 VCAN VEGFC VENTX VGLL3 VIL1 VMO1 VNN1 VNN2 VOPP1 VSIG4 VSIR VSTM4 VWF WARS1 WAS WDFY4 WDR31 WDR5 WIPF1 WNT1 WNT10A WNT2 WNT9B XAF1 XBP1 XCL1 XCL2 XCR1 XIRP1 XPNPEP2 ZAP70 ZBED2 ZBP1 ZBTB32 ZBTB34 ZBTB43 ZBTB46 ZBTB6 ZC3H12D ZER1 ZFAND5 ZFP36 ZMYND15 ZMYND19 ZNF101 ZNF154 ZNF366 ZNF385A ZNF385D ZNF423 ZNF467 ZNF469 ZNF683 ZNF79 ZNF80 ZNF831

Column: 41598_2025_7829_MOESM4_ESM.xls-DEGs-gene
Genes (873): ABCA6 ABCB1 ABCC3 ABI3 ABI3BP ACAP1 ACSL5 ACY3 ADA2 ADAM28 ADAM8 ADAMDEC1 ADAP2 ADGRE1 ADGRG5 ADORA3 ADRA2C AGAP2 AIF1 AIM2 AKAP5 AKNA ALOX15B ALOX5 ALOX5AP ALOXE3 AMPD3 ANGPTL7 ANKRD22 ANKRD29 ANO9 ANXA2R AOAH AOX1 APBB1IP APOBEC3A APOBEC3F APOBEC3G APOBEC3H APOBR APOL1 APOL3 APOL4 APOL6 AQP9 ARHGAP25 ARHGAP27 ARHGAP30 ARHGAP45 ARHGAP9 ARHGDIB ARL11 ARMH1 ART3 ASCL2 ATP2A3 B2M BANK1 BATF BATF2 BCAN BCL11B BHLHA15 BIN2 BIRC3 BLK BLNK BST2 BTK BTLA BTN3A1 BTN3A3 C11orf21 C16orf54 C19orf38 C1QA C1QB C1QC C1R C1S C1orf162 C2 C3 C3AR1 C4A C4B C7 CA6 CADM3 CALHM6 CAMK1D CAMP CARD11 CARMIL2 CASKIN1 CASP10 CASS4 CBLC CCDC69 CCDC88B CCDC88C CCL19 CCL2 CCL20 CCL21 CCL22 CCL24 CCL3 CCL3L3 CCL4 CCL4L2 CCL5 CCL7 CCL8 CCN6 CCND2 CCR1 CCR2 CCR4 CCR5 CCR7 CCRL2 CD14 CD163 CD177 CD180 CD19 CD1C CD1D CD1E CD2 CD200R1 CD209 CD244 CD247 CD27 CD274 CD28 CD300A CD300C CD300E CD300LF CD37 CD38 CD3D CD3E CD3G CD4 CD40 CD40LG CD48 CD5 CD52 CD53 CD5L CD6 CD69 CD7 CD70 CD72 CD74 CD79A CD79B CD80 CD84 CD86 CD8A CD8B CD96 CDCP1 CEACAM21 CEBPA CHI3L1 CHI3L2 CHIT1 CHRM1 CHRNA1 CIITA CIMAP1B CIMIP2B CLEC10A CLEC12A CLEC17A CLEC1A CLEC2D CLEC4E CLEC7A CLIC2 CLU CMKLR1 CMPK2 CNFN CNTFR COL4A4 COL8A1 CORO1A COXFA4L3 CP CR1 CR2 CRABP1 CRTAM CSF1 CSF1R CSF2RB CSF3R CSPG5 CST6 CST7 CTSS CTSW CTXN1 CXCL10 CXCL11 CXCL12 CXCL13 CXCL16 CXCL9 CXCR3 CXCR4 CXCR6 CYBB CYP1B1 CYP21A2 CYRIA CYSLTR1 CYSRT1 CYTH4 CYTIP DAPP1 DDN DDO DDX60 DEF6 DEFB124 DENND1C DENND2D DENND3 DERL3 DHRS9 DIPK1C DNAJC5B DNASE1L3 DOCK11 DOCK2 DOCK8 DOK2 DOK3 DPEP1 DPEP2 DPEP3 DPP6 DPYD DRAM1 DTX3L DUOXA1 DUSP9 EAF2 EBI3 ECEL1 EFHD1 EFNA2 EIF4E3 ELAPOR1 ELFN1 ELMO1 EMB EPSTI1 ERAP2 ETV7 EVI2A EVI2B EXOC3L4 FAAH2 FAM107A FAM20A FASLG FBP1 FCAMR FCER1G FCER2 FCGBP FCGR1A FCGR2C FCGR3A FCHO1 FCN1 FCRL1 FCRL2 FCRL3 FCRL5 FCRL6 FDCSP FGD2 FGD3 FGF1 FGFBP1 FGFR3 FGL2 FGR FLI1 FLVCR2 FMNL1 FMO2 FMO3 FOLR2 FOXF2 FOXL2 FOXP3 FPR1 FPR3 FUT7 FYB1 GAB3 GABRA5 GAL GAPT GATA3 GBP1 GBP2 GBP3 GBP4 GBP5 GCH1 GCNT1 GCSAM GFI1 GFRA2 GGTA1 GIMAP1 GIMAP2 GIMAP4 GIMAP6 GIMAP7 GIMAP8 GJD3 GMFG GNGT2 GNLY GP1BA GPBAR1 GPR132 GPR171 GPR174 GPR18 GPR183 GPR34 GPR65 GPR84 GPRC5D GSG1L GZMA GZMB GZMH GZMK GZMM HAMP HAPLN3 HAVCR2 HBQ1 HCK HCLS1 HCST HERC6 HES2 HFE HGF HK3 HLA-B HLA-C HLA-DMA HLA-DMB HLA-DOA HLA-DOB HLA-DPA1 HLA-DPB1 HLA-DQA1 HLA-DQA2 HLA-DQB1 HLA-DQB2 HLA-DRA HLA-DRB1 HLA-DRB5 HLA-E HLA-F HSD11B1 HSH2D HTRA4 HUNK HVCN1 ICAM2 ICAM3 ICOS IDO1 IFI27 IFI35 IFI44 IFI44L IFI6 IFIH1 IFIT1 IFIT2 IFIT3 IFITM1 IFNG IGDCC3 IGFBPL1 IGFLR1 IGL IGLL5 IGSF6 IGSF9 IKZF1 IKZF2 IKZF3 IL10RA IL12RB1 IL15 IL15RA IL18 IL18BP IL18R1 IL1B IL21R IL2RA IL2RB IL2RG IL32 IL33 IL34 IL4I1 IL7 IL7R INMT INPP5D IPCEF1 IRAG2 IRAK2 IRF1 IRF5 IRF7 IRF8 ISG15 ISM1 ITGAD ITGAL ITGAM ITGB2 ITGB7 ITK ITM2A IVL JAK2 JAK3 JAML JCHAIN JSRP1 KBTBD8 KCNA3 KCNJ5 KIR2DL4 KIRREL2 KLHDC7B KLHL6 KLK1 KLRB1 KLRF1 KMO KRT14 KRT17 KRT81 KRT86 KRTAP19-1 LAG3 LAIR1 LAIR2 LAMC3 LAMP3 LAP3 LAPTM5 LAT2 LAX1 LCE2A LCK LCP1 LCP2 LGALS2 LGALS9 LHB LILRA1 LILRA2 LILRA4 LILRA5 LILRA6 LILRB1 LILRB2 LILRB3 LILRB4 LILRB5 LOC102723407 LOC102724971 LPAR5 LRRC25 LSP1 LST1 LTA LTB LTF LY75 LY86 LY9 LYN LYZ MAP4K1 MARCHF1 MARCO MCUB MEI1 MFNG MILR1 MIXL1 MLC1 MLKL MMP9 MMRN1 MNDA MPEG1 MRC1 MS4A1 MS4A4A MS4A6A MS4A7 MSR1 MT1H MX1 MYBPC1 MYO1F MYO1G MYO7A MZB1 NAP1L2 NCF1 NCF2 NCF4 NCKAP1L NCOR2 NCR3 NECAB2 NEURL3 NEXN NFAM1 NIBAN3 NKAIN1 NKG7 NLGN4X NLRC3 NLRC4 NLRC5 NLRP1 NMI NMRK2 NOD2 NPPC NPY1R NR1H3 NTRK1 NUGGC OAS1 OAS2 OAS3 OASL OCA2 OLAH OLFML3 OLR1 OR2I1 OR9G1 OSCAR OTULINL P2RX1 P2RX5 P2RY10 P2RY12 P2RY13 P2RY14 P2RY6 P2RY8 PAGE1 PARP12 PARP14 PARP15 PARP9 PARVG PATL2 PAX5 PCED1B PDCD1 PDCD1LG2 PDE3A PDPN PEAK3 PHEX PIGR PIK3AP1 PIK3CG PIK3IP1 PIK3R5 PIK3R6 PILRA PIM2 PLA1A PLA2G2D PLA2G5 PLA2G7 PLAAT4 PLAAT5 PLAC8 PLCG2 PLCL2 PLD4 PLEK PLEKHS1 PLN PLPP4 PM20D1 PNOC POU2AF1 POU2F2 PPEF1 PPP1R16B PPY PRAM1 PRDM1 PRF1 PRKCB PRKCQ PRL PRR33 PRSS56 PSD4 PSMB10 PSMB8 PSMB9 PSTPIP1 PSTPIP2 PTAFR PTCRA PTGER2 PTGER4 PTK2B PTPN22 PTPN6 PTPN7 PTPRC PVALB PYHIN1 RAB37 RAC2 RARRES1 RASAL3 RASGEF1B RASGRP1 RASGRP2 RASSF4 RASSF5 RBP5 RCOR2 RCSD1 REC8 RELN REM1 RGS18 RHCG RHOH RHOU RIGI RIPK3 RNASE2 RNASE6 ROBO2 RRAD RSAD2 S1PR4 SAA1 SAMD9 SAMD9L SAMHD1 SAMSN1 SASH3 SBSN SCIMP SCT SEC14L6 SECTM1 SEL1L3 SELE SELENOP SELL SELP SELPLG SEMA4A SEMA4D SEPTIN1 SEPTIN6 SERPINA1 SERPINA12 SERPINB7 SERPING1 SFTPC SH2D1A SH2D1B SH2D2A SIDT1 SIGLEC1 SIGLEC10 SIGLEC14 SIGLEC16 SIGLEC7 SIGLEC8 SIGLEC9 SIRPB1 SIRPB2 SIRPG SIT1 SKAP1 SLA SLA2 SLAMF1 SLAMF6 SLAMF7 SLAMF8 SLC15A3 SLC22A3 SLC27A2 SLC2A5 SLC38A8 SLC40A1 SLC7A7 SLC8A1 SLC9A9 SLCO2B1 SLFN11 SLFN13 SMCO4 SMOC2 SMPDL3B SNAI3 SNX20 SOCS1 SOD2 SOSTDC1 SOWAHD SOX1 SP140 SPI1 SPIB SPN SPOCK2 SPRR2E SQOR SRGN ST8SIA4 STAC3 STAP1 STAR STAT1 STAT4 STK17B STX11 SUCNR1 SULT4A1 SUSD3 SYNPR SYTL1 SYTL3 TAGAP TAP1 TAP2 TASL TBC1D10C TBX21 TC2N TCAF2 TCHH TCL1A TDO2 TEKT5 TENT5C TESPA1 TFEC THEMIS TIGIT TIMD4 TIPE2 TLR10 TLR2 TLR7 TLR8 TM6SF1 TMC8 TMEM150B TMEM156 TMEM176A TMEM176B TMEM273 TMIGD2 TMSB4X TNF TNFAIP2 TNFAIP8 TNFRSF13B TNFRSF13C TNFRSF17 TNFRSF18 TNFRSF1B TNFRSF25 TNFRSF4 TNFRSF8 TNFRSF9 TNFSF10 TNFSF11 TNFSF13B TNFSF14 TNFSF8 TOX TRAF3IP3 TRANK1 TRAT1 TREM1 TRIM22 TRIM69 TSPAN32 TTC9 TTYH1 TXK TYMP TYROBP UBA7 UBASH3A UBE2L6 UCP2 UTS2 VAMP5 VAV1 VCAM1 VMO1 VNN1 VNN2 VPREB3 VSIG4 VSIR VWA2 WARS1 WAS WDFY4 WNT10A WNT7B XAF1 XCL1 XCL2 XCR1 XIRP1 ZAP70 ZBED2 ZBP1 ZBTB32 ZC3H12D ZCCHC12 ZG16B ZIC2 ZMYND15 ZNF683 ZNF831
